Paper: PMC8312230
Gene lists read by software from the paper's tables and supplementary files (Rummagene). Names were converted to human gene symbols, whatever the organism studied; row order is not kept.

Column: Table_1.DOCX-0-Name
Caption: Purification Kit (Yishan Biotechnology Co., Ltd., Shanghai, China). The primer sequences were shown in **Supplementary Table 1**  Click here for additional data file
Genes (7): IDO1, ACSM3, GFPT2, DGKD, PGP, TPMT, ACACB
